Paper: PMC4452248
Gene lists read by software from the paper's tables and supplementary files (Rummagene). Names were converted to human gene symbols, whatever the organism studied; row order is not kept.

Column: BMRI2015-141526.pdf-5-Unnamed_3
Genes (5): AP5Z1, C2, C3, C6, C9
